Source: Rummagene, which extracts columns of genes from supplementary tables. Genes are given as human symbols even where the study used another organism, and not in the table's order.

Genes (6): PTPMT1 LAMP3 APLN FGF21 MT-ND6 GDF15
Column: tcr-13-12-6956.nxml-Table_1-Target

Paper: PMC11730198
